Paper: PMC8757533
Gene lists read by software from the paper's tables and supplementary files (Rummagene). Names were converted to human gene symbols, whatever the organism studied; row order is not kept.

Column: v1.xml-Table_I-Gene_Symbol
Genes (19): ACHE ACLY ALDH1B1 ALDH5A1 CAD CYP19A1 CYP1A1 DHCR7 FASN GLS HK2 IDH1 LDHAL6B LIPG MYC PPAT RPIA SLC1A5 SLC38A5
